Paper: PMC11932677
Gene lists read by software from the paper's tables and supplementary files (Rummagene). Names were converted to human gene symbols, whatever the organism studied; row order is not kept.

Column: mmc1.docx-1-Gene
Genes (6): BCL2, CCND2, CYP11A1, CYP19A1, GAPDH, MRPS22

Column: mmc1.docx-2-Candidate
Genes (6): CNTNAP1, DYSF, EZH1, FNBP1, PP2D1, RAMP2

Column: mmc1.docx-3-Candidate
Genes (18): CLSTN2, CSMD2, MRPS22, NCOA6, NEURL1B, PIGU, PPP1R12B, RAB11FIP5, RBBP8NL, RBM17, SLC24A3, SLC25A39, SLCO3A1, ST8SIA2, SYT2, TLDC2, UBE2H, ZNF143

Column: mmc1.docx-4-Candidate
Genes (6): ACAP3, EZH1, FNBP1, KAT2B, PHYHD1, PP2D1

Column: mmc1.docx-5-Candidate
Genes (18): CD40, CEP290, CRY2, EPHA6, ERGIC1, GALNT18, GPC5, KIF21B, MMEL1, MTHFR, NTM, PRPF6, PTPN23, RBM17, SCAP, SKI, SLC35C1, TTC34
